Paper: PMC11499725
Gene lists read by software from the paper's tables and supplementary files (Rummagene). Names were converted to human gene symbols, whatever the organism studied; row order is not kept.

Column: ijmr_v13i1e47370_app1.docx-0-ID
Genes (6): C2, C3, C5, C7, C4A, C6
